Source: Rummagene, which extracts columns of genes from supplementary tables. Genes are given as human symbols even where the study used another organism, and not in the table's order.

Genes (21): BRINP1, COXFA4L2, CSF2, FAM107A, FAM167B, FERMT1, FREM2, GDPD3, GRIA4, ITGAX, KCTD16, MT1A, PARM1, PLEK2, PTCH2, SCARF1, SDS, SERPINB5, SH3RF2, SMIM22, TACC1
Column: fimmu-16-1637325.nxml-Table_2-Gene

Paper: PMC12813044
